Gene lists read by software from the paper's tables and supplementary files (Rummagene). Names were converted to human gene symbols, whatever the organism studied; row order is not kept.

Genes (666): ZBTB10 ZNF182 UBE3C CDC42BPA NECTIN3 FBXO42 CACUL1 PRKCA BEND4 FBXO30 KIAA1210 TSLIG2 GSPT1 EIF4E2 LTA4H IPMK GOLGA6L4 ST3GAL6 ATP1B1 FLRT2 BNC2 ZPR1 BMS1 NAALADL2 CIP2A SRGAP1 ATIC GFPT1 GRIN2B STXBP5L CUL2 SV2C ZNF716 ZNF385A CHMP2B GABPB1 SLC4A3 KMT2A KIF3C RHOB ZC4H2 LAYN LELP1 C22orf39 RNF217 INTS3 PPP1R9A SAFB CDC5L CFAP57 TTL DNAJB9 CTAGE15 PCNX4 COX11 ZNF708 ZNF268 LLPH NCAPG ZC3H12B SSPN CLK3 TFAP2A YY1 FSIP2 SCARB2 CABYR CEP43 PLPP7 FLI1 RYBP GASK1B DBX2 ZBTB41 MGAT2 MANF COL11A1 ZNF827 C6orf120 GALNT5 LRRC10 TPM1 MTAP XYLT1 METTL2A GBP7 CYFIP1 MAJIN DSE RASSF9 STPG2 DYNLT4 DDI2 RPAP2 RAB27B PRSS23 ALG11 ITGB8 CAPRIN1 FLNA KCNH5 APOL6 TMOD4 FBXL14 SRSF11 SLC39A10 CTAGE6 CAMK4 PPP6R3 SP2 STX7 GLO1 RPGRIP1 CGNL1 SLFN5 DUS2 MARS1 OMA1 CFAP91 HOOK1 POLR1B EPHA7 FAM110C SH3BGRL2 GLYR1 RHOBTB3 PRMT5 THRB POM121L2 RMDN3 TNFRSF9 PSME4 SOX6 KCNJ6 FZD4 SEM1 FUBP3 CAPRIN2 PTPN11 TET2 LRRC9 OSTF1 PKP2 PIGZ KCND2 ADAT2 RTL9 ZNF675 PRICKLE2 PCDH17 ANTXR2 CBLN2 CACNA2D3 DKK1 NBPF14 MTX2 FAM76A PKNOX1 CPSF6 ASAP1 VEZF1 EQTN DICER1 TRHDE SMAP1 CDK15 ZNF148 ARID2 SCFD1 SKIDA1 FCRL5 RASAL2 POTEC SLC16A7 DENND4A MACIR SYT1 PRKAR2A BICRAL ZNF773 WARS2 TSC22D2 DCLRE1C ASCC3 GHR TBR1 GUCY1A2 UPF2 POGZ MECP2 DIAPH3 TMEM170B SLC16A1 FYRD1 MT1E RGS17 GRIK2 GOLM1 SERPINB5 DAW1 HSCB MAP9 TMEM242 ADPRM ZSCAN9 RANBP17 C6 ARL13A FHIP1A YIPF4 ABI2 PCDHA10 SLC1A2 ERCC6L2 ERBIN AIDA BTBD9 CERS6 SV2B ZNF519 SLCO1B3 DOCK2 MGAT4C ZNF431 SNRK NEGR1 SESTD1 UBQLN1 FOLH1 FAM9C RUFY3 NPM1 KCNJ2 MPPED2 RALGAPB TRIB3 ACSBG1 EEIG2 SACM1L ANKRD29 FIGN NR4A2 PPP1R12B ELAVL4 ZNF81 KCNMA1 PRRG3 CHCHD3 LCMT2 HIF1AN KYNU LRRIQ3 TIMP3 KLC1 C18orf54 ZNF585A QSER1 RGS18 TMEM222 GPR27 PHF12 GALNT18 TUBA1C OLA1 ZNF565 THOC3 SHC3 THSD7A SMARCD1 IL7R ARHGAP15 SYT2 PGM2 REDIC1 ENPP6 TENT4B SMOC1 FAM76B RAD9B DCT MRPL42 ATG7 GXYLT1 TRIM59 RIPK2 GSE1 AFDN ILDR2 CNOT6L ADGRL2 ELAPOR1 ACTBL2 ARL4A SMAD2 PDZRN4 VTCN1 ZBTB18 GPATCH2 TMEM237 STK17B PROSER1 BROX FAT1 ABRAXAS2 CCDC7 AMOT KLF7 GPR180 INO80D ADAMTS6 C1QTNF7 GAD2 TNRC6B KCNA4 FZD1 TAB2 FMO3 PHAX NFIB ASRGL1 SPAG9 PRLR NUTM2D PCGF3 TENT5D MAFB ESCO1 CD9 PDE8B TNPO1 PCDH9 THAP6 KIZ THSD7B SHPRH MOBP EGR3 EEF1AKMT2 ATAD2 TRIM44 NFIA DAPK1 ECD NCMAP RNF6 PPP1R3A CNTN6 CAPN14 USP15 FOXP1 SETD7 RIMS3 MPP7 PMP2 PRKAA1 FAM120C CBLB ITGB1BP1 PAK3 UBE2G1 PHF14 DOCK5 KLHL7 DESI2 KLF5 KATNAL2 SMARCC2 UCP3 CDC27 FGF1 CBX5 SCD SCAPER DZIP3 ARHGAP20 PEAK1 NPSR1 FUT4 SNX24 SPOCK1 RDH11 HS2ST1 PPWD1 PRKN LPP TADA2A DDX3Y KCNS3 ZEB2 MINK1 DOK6 NLGN1 TAFA2 SLITRK5 NTRK3 PRXL2A EMSY WASL ROR1 ZNF23 ZSCAN30 DGKH MED1 MAP3K1 SS18L1 SPPL2A IGF2R PDE4D NGRN IFT70A C11orf87 SEZ6L U2SURP KCNK2 RMP64 DOCK9 KCNK10 PGR SMURF2 PDIK1L MTMR4 SPO11 DERA ZBTB34 FGD5 POU6F2 ZC3H14 TMEM212 LIN7C HNRNPA0 NOTCH4 ABHD2 SYT16 SETD5 STK38L ATG12 APC ARMCX2 IGF2BP2 SNX27 RSBN1L DYNC1I1 MEGF11 MBNL1 GABRR1 FBXW9 RRAS2 CNEP1R1 CDH11 RIOX2 NEDD4L SLC41A1 WDR62 KLRD1 SP3 IKBIP TOGARAM1 KIF23 ME2 RDX ETV5 WNT3 TMEM47 ITM2A NBPF12 DYNLT2B YTHDF3 ADD2 LVRN SIGLEC9 ZBTB1 CCDC88C KMT2E ETFBKMT SEMA5A RALA TWF1 ZNF704 FUT9 SLC35F5 SEC23A BRINP3 ATP13A4 DDX3X SLC16A6 CCNT2 TEX9 DNAJC10 ENOSF1 RAB30 USP8 CLEC12B DCUN1D3 IL17RD CCDC47 NOL4 GPM6A CCL3 SLC7A14 NEUROG1 ATRX PAX6 TMEM207 GNAI3 MMP16 STMN1 ZC3H13 RBM46 RAB22A IGDCC4 PCDHA6 CTBP2 TCAF1 GPR135 CCNT1 BCAS1 PPARGC1A IFIT1 MFAP1 MMS19 ICE2 SNX4 RPL5 HTN3 PTPRT RPS6KA5 SMCO3 TRDN VTA1 CFAP161 QRICH1 CENPN KMT2D RXRB NUB1 NDUFB5 FBXO3 DCTN2 NAA30 MARCHF11 FBXL5 NEDD1 CACNB4 NR2C2 ICA1 SYNGAP1 IFT122 ALCAM GUF1 PHLDB2 POU2F1 KDM6A PDGFRA TIMMDC1 CHD7 CEP68 CDH8 ITGA1 FRMD4B SAV1 GALNT7 FZD5 MAP7D3 POU3F3 ZGRF1 N4BP2 MTSS1 MTA3 CACNB3 ANKRD12 NOMO3 GNGT1 NEIL3 DPY19L4 RAP1GAP2 TARDBP AP1S2 TLL1 CARS1 SPARCL1 LACC1 PCNX1 TJP1 MGST1 PRDM8 RBMS3 CLDN8 MYO10 TTLL7 MYH10 EPAS1 TMEM192 ULK2 RORB CAMK1D ZC3H11D CPNE4 SMARCAD1 KMT2C MSI2 FBXW7 SAXO1 PALMD PIGR CCDC150 RALY LARP6 OGT ELMOD2 EPHB2 GALR1 TSC22D3 SLC10A7 CNPY1 KCND1 CDK1 UTP4 BCAR3 HOXB4 GRM1 FANCF TBC1D8B ZNF22 SFRP4 USP7 FGF14 FGF16 DCP1A EIF5B CRB1 MITF CEP57L1 HNRNPU TTC7B SOST KCTD4 PSD3 HDAC9 PIGN ARHGAP33 DDHD1 SPIN3 NMT1 FBXL4 TRAIP RCAN3 CDK5R1 THBS3 ZCCHC2 KAT6A MRPL35 SAMD10 C10orf67 KIF26B ARFIP1 ARHGAP36 PABPC5 STX5 ZNF844 ANKIB1 ZXDB GTSF1 TBXT IL12B GCSAML CNST
Column: media-9.xlsx-GENE_all-Unnamed_23
Caption: the total 64 miRNAs identified, 50 had targets commonly predicted by all three software (**Supplementary Table 7**)

Genes (230): SLC35F1 DAZAP2 PRCC STXBP5 STK39 DUSP10 RHOBTB3 ZBTB1 PROSER1 DCBLD2 SPAG9 DRC8 KAT6A OLA1 MAP3K1 IL6ST ABCC9 AKR1E2 LRRC58 MGAT2 ZNF468 TMEM237 HPGDS STK17B VSX1 DDX3Y LEPR PKD2L2 ULK2 SLC25A53 ARMCX2 CHM SNTG1 DLG2 TCERG1 CHD7 NXT1 KCNMA1 SV2B SRSF10 FRMD4B RRAS2 ANKIB1 TMEM87A GJB6 PPIC SAMD8 FGF12 IMMP2L FAT1 TBC1D8 RIMS2 PGBDF HDAC9 NDUFA7 ABRAXAS2 GPM6B SEC61A1 C18orf54 NOL8 CCDC74A SLC37A3 CHCHD3 SYT1 CNEP1R1 XPR1 BTBD9 ETNK1 SMARCD1 MBNL1 CDH20 ARHGAP33 VTCN1 SLITRK1 SIAH1 KRTAP10-11 DCP1A SESTD1 AFDN LARP6 TMSB4X DMRT2 NUTM2G FBXO42 CHD1 BMP4 MMS19 CH25H TMEM214 CCDC74B MRPL35 GRM1 PHAX CERS5 WASL TPBG TEP1 ZFP90 ODF2L DDX3X GPR180 THAP1 KRAS PTPN14 WDR26 ZNF565 CFAP44 FZD4 ITGB1BP1 CENPN SLC39A11 ENPP6 ATG7 DOCK2 HNRNPU FAM199X BROX NIP7 BRCC3 NLGN1 GSPT1 RDX C21orf91 NEDD1 FAM120C N4BP1 SPRED1 PCK2 RGS18 IFIT1 PRLR KMT2D CPNE4 ADORA3 DOLPP1 EMSY TMEM170B DCUN1D5 RNF139 ZNF106 RAB27B ANTXR2 PPP1R11 RFX4 MSI2 NDUFB5 PHACTR2 NECTIN3 RYBP BCLAF3 CARTPT UBE2G1 FOXO1 ZNF486 DKK1 OSTF1 ZNF704 ARL13A LACC1 SFXN1 SP3 FBXW7 ZCCHC8 DIAPH3 ZNRF3 POGZ ZNF716 LRRC75A CNOT6L INO80D GREM2 NADK2 DDHD1 PALMD DDI1 POTEM TMEM74 ZNF182 RIOK3 LRRTM4 GALNT18 TMEM212 SAMD10 DEK TMEM178B ABHD2 PPP1R9A SERINC5 AK6 DUSP1 CDK5R1 PLXNA2 KATNAL2 ZBTB41 RFX7 PDGFC OGT HECTD2 PCSK6 NEDD4L ZNF611 KDM6A PROM1 RIMKLB RHOB PSD3 ZBTB2 OPRM1 RSBN1L SLC39A8 CDNF BLOC1S6 UBE2N KATNAL1 LSG1 TRDMT1 PIGN PRP4K CDH6 ZC3H12B SPATA9 FGFR2 FBXL14 STMN1 CFLAR RASA1 ARHGAP36 EEIG2 SH3BGRL2 ENGASE
Column: media-9.xlsx-GENE_all-Unnamed_24
Caption: the total 64 miRNAs identified, 50 had targets commonly predicted by all three software (**Supplementary Table 7**)

Genes (62): NGRN TBC1D2B RGS8 PHF3 RPS6KA5 ANK2 ANTXR1 NRXN3 PNPT1 MBOAT2 CDK6 AKT1S1 PMFBP1 GBX2 ARHGEF3 PTDSS1 HS1BP3 SPAST NDRG1 LMAN2L RPLP0 ZNF155 HSPA12B HYOU1 UGGT1 ISM2 MRE11 GDF7 MPP7 ATP6V1H PBX1 PCYT2 DCAF5 TMEM236 SAP30BP ANKIB1 MLLT6 GIMAP6 FAM221B NPTX1 RAB3IP BLTP3A USP49 QRICH2 ITGAL ATP7B LRP5 PRRC1 CXCL8 SMURF2 PPARGC1B DNAJC11 USP8 IRF8 HLCS XXYLT1 MIS12 TFE3 MDGA2 APPL1 TRIB1 PNMT
Column: media-9.xlsx-GENE_all-Ov_miRNA_EV_9
Caption: the total 64 miRNAs identified, 50 had targets commonly predicted by all three software (**Supplementary Table 7**)

Genes (43): SMARCD1 DESI2 CCDC38 TIMM10B NKAIN1 TRIB1 VLDLR ATP2B1 FBXW7 ZNRF2 CALM2 HYCC2 RAVER2 STRN3 QRICH2 SULT4A1 NOL9 PNMA8A OTULIN CAMTA1 EIPR1 RBM22 BMPR2 FXR1 NMT1 ATP6AP1 TMEM200C SPAG6 NUMA1 DNAJB7 CTDSP2 WDFY3 DDX49 UCKL1 AMMECR1 CACNA1C ARHGEF3 ZSCAN30 PRDM1 ATP6V1H EFNA1 TSPYL2 ZDHHC18
Column: media-9.xlsx-GENE_all-Unnamed_26
Caption: the total 64 miRNAs identified, 50 had targets commonly predicted by all three software (**Supplementary Table 7**)

Genes (20): BMPR2 CAMTA1 HS3ST3B1 TIMM10B TRIB1 VLDLR DNAJB7 RMND5A AMMECR1 KBTBD8 BNC2 SMARCA4 FXR1 HS3ST2 SUDS3 DESI2 PRDM1 SLC35F1 ZNRF2 HYCC2
Column: media-9.xlsx-GENE_all-Unnamed_27
Caption: the total 64 miRNAs identified, 50 had targets commonly predicted by all three software (**Supplementary Table 7**)

Genes (700): CCR7 HDX DCPS ANKS1A DEPDC5 SEC14L1 STYXL2 OGFR KIAA0930 ZNF395 DPF2 PSMD13 WIZ TXNDC17 WDFY2 CD99 ITPRIP IGFBP3 TMLHE WNT9B BRPF3 B3GALT5 TMEM39B GDPD4 SEZ6 CFAP97D2 ADH1B SYTL4 MGAT3 PTH1R ABCC5 CDK13 ASB2 PSEN1 SLC9A8 USP8 ARID1B IL22RA1 CRB1 SMCR8 PRMT7 SLC7A8 LAMTOR3 TK2 ASRGL1 ZG16B CBS STMN3 FRAT2 GALNT10 AGGF1 STX7 ADAM18 EPB41 APTX TSLP PHC2 NUTM2G KSR1 KCNK10 USP46 SLC38A1 PNCK ARFGAP3 CCDC120 SYNE3 DPM2 GDF6 TTC8 ABCB9 CA14 ZFYVE1 PPM1F CDKN2B NTN1 RAF1 OR5H14 SFRP5 YIF1B UBOX5 MUC5B HIC2 KPNA6 RRAD C19orf12 PTK7 RCOR2 CYP26B1 SNX33 ZNF469 OAZ2 RFX8 ESR1 UVSSA S1PR2 MFHAS1 SAXO1 B3GAT3 PLEKHA7 BCL11A PLAAT4 KLHDC4 DDX54 TMPRSS4 GNPTAB CFAP298 GDF7 PLIN4 ADNP2 PRR33 RPUSD3 TVP23A TMEM164 MGAT1 ZFHX2 ZDHHC24 ANAPC15 EXOC8 PPM1J TPST2 CRYAA MMP2 BOD1L1 KLC1 CEP250 NUP210 BIK OR2AT4 LILRA2 SLC27A4 VSTM4 KXD1 XYLT1 SLC4A11 CRY2 COL4A2 NDST1 SYNE2 NATD1 ZSWIM4 CRTAM HIP1R LFNG ADHFE1 RARRES1 ASB11 GGT7 NSD1 GBP2 NKD1 PTCHD1 ZNF764 CLEC5A TSEN15 GSG1L PCGF6 SANBR BCL2L14 MTSS2 A1BG CNR1 RORC WIPF2 SRP19 KCNMA1 TEPSIN GNB5 RREB1 ADGRG5 CCDC127 MYADML2 IKZF4 CHRNA10 STC2 IKBKG COL6A6 CASP10 PKHD1 ATOH8 MICAL3 KEAP1 PIGN VIPR2 PRELID2 GPR68 ZBTB7C TSPAN15 FADS3 VPS37C MSI1 NUTM2D TMEM120B CD2BP2 OR52E5 NSD2 RIMKLA EPN1 PSME2 CHD2 LRRC8A STARD13 EDC3 RAB3IP HPS5 PSMG4 CCNJL MRPS9 IBA57 GPS2 NUTM2E CD300LB ZNF710 NALF2 MYRF GINS2 VPS13D KLHL40 ZNF780B NECTIN2 MBP CEP43 NAT9 SRGAP3 AFAP1 HS1BP3 BCL2 EDEM1 KIAA1614 SEMA4D CHRND POFUT2 FBXL5 XKR7 TRIM22 MLF2 CGN MCPH1 HHIPL1 TDG NOD2 CTU1 S100A14 MED15 EME2 COL11A1 FRK FARP1 NOLC1 TPM1 EFHD2 EXOC6B MAVS KLHL22 AMT HCAR3 HTR2A TCF23 MEGF9 SRRM3 KCNA7 PYROXD1 PRMT2IP RALGPS1 PARVB GATC THOC5 CSNK1E ANKRD13B WDR27 PLD4 P2RX1 PTPRB SLC12A8 ANKRD29 ELOVL6 SNAI3 ABCC1 ELAVL1 IL36RN PSG5 SLC38A12 CFAP92 BTBD8 ARHGEF40 STX18 RHBDL1 STUM SLIT1 TXNRD2 BCL9L DCDC1 ARNT2 SMURF2 UNK CGNL1 SEC31B CEBPA DDX42 USF3 CTRC KMT2C QSOX1 LTBP3 METTL21A LARP4 KIF18B KCNMB1 ZNF286A PTPRN2 MOBP ZSCAN29 BCAS1 GLYCTK TSC1 MARVELD1 LMOD1 FGF13 WARS1 TRIM66 AGAP1 SLC35H1 TOR4A MSH2 SLCO5A1 TDRKH CTNND2 SETD2 BRMS1 PTGFRN PLEKHG5 PCTP OR2I1 B3GAT1 DCTN1 NADSYN1 SEC16B RNF170 ARID1A CNTN2 CEP41 LLGL2 KCNB1 SLC2A2 AQP12B USP6NL FMNL3 GPRIN1 SLC7A6 SYT12 HNF4A MAPK7 CYTH3 ZNF71 SLC9A3 DNAJC27 CRTC1 ZNF747 ADCK5 PLEKHG4B PIGG DCAF7 SERINC5 FLRT2 GCNT1 ACTMAP C2CD4C SIRT5 ST6GAL1 CCDC88B FFAR2 SIK2 KIZ FRMD3 PLA2G4F EDA CYB561 GALNT14 SERPINH1 BCKDK SLC7A9 SLC68A1 TMEM79 SLC2A14 TTLL11 PMFBP1 PARVG ATG16L1 IMPA2 SLC19A1 LONRF2 PGGHG SLC45A4 BAIAP2L1 SSC4D FOXD2 ALDH1L1 GPR157 RNASEH2C PYCR3 SEC24D NAV1 ANKRD33B MED28 GJC2 SYNPO EIF4EBP1 USP2 ATP1B4 LDLRAD4 MYT1 PLGLB1 CEP192 MFNG AKT2 TEX51 ZNF555 ZP1 CHD5 REEP2 RAB40C SYT7 MKI67 SAC3D1 MLLT6 EPHB2 HRK NFAM1 HDAC6 GNL3L CTSF PWWP3A ZNF746 IFITM10 RNF31 GRK6 CYTH1 HSD17B2 CAPN14 ZDHHC14 MAPKAPK2 NCAPD3 HCAR2 ZBTB9 VCL IRF5 ATP5F1A SLC66A2 AQP6 ABLIM3 SAR1B NALF1 CIITA NOTCH2 TBC1D24 NRSN2 PTPRJ SYP LIMD2 SSTR3 SCN1B SYT2 OR10J1 CENPO CEP68 STAT2 CALCOCO1 PET100 NCKIPSD EPHA2 NLRC5 H6PD MROH5 RAPGEF1 TRMO TSPAN11 BRD4 MMP15 MARCHF8 OTOG RNF39 TMED9 NIPAL4 ARMC9 NPAS4 KMT5C SLC25A22 RS1 ABCC8 RUNX1T1 POT1 RDH13 EFEMP1 ADCY1 NKX2-3 ICOSLG ZC3H13 EHD1 FRMD1 GPRC5A SLC38A9 INTU SERTAD3 NEURL4 NBPF1 DNAH10 MSANTD1 TNFAIP3 CHRD VAX1 LRFN2 HOXC6 EMB PROCA1 UBN2 LGR6 SFXN2 RABL6 SEC14L2 ZDHHC18 FAM151A BTBD9 TNFSF14 IKZF3 RNF215 SLC6A6 KCND3 KLRC2 PSG9 FHIP1A AMBRA1 PPIL2 HRH3 LCOR TTC7B SSU72 POU6F2 ATIC EHMT1 PDE1B POGZ GANAB ZBTB25 CDH16 CDHR4 MGMT HOXB7 NBPF3 PDPR CNOT12 GNAO1 DNM2 IGF2BP3 PLLP CSNK2A1 COL5A1 TMEM101 RGS12 PTPN1 TAGLN ATG9B UBE2I ZFP92 ZNF814 BTBD1 NTRK2 LRRC10B PRX TMEM86A ARFGEF3 CSNK1G1 PTPRS EBF4 RGMA CISD3 AS3MT BCAS4 IL17REL SORD SNX12 GMPPB ARHGEF1 FURIN TP53INP2 MYLK4 ALPK3 TTC21B SAMD12 CCDC134 MOB3A HSH2D TOMM40 GMEB1 PTGES2 HDGFL3 DNAL4 VASH2 LHX9 KCNK12 MARK2 FHIP2B KIF15 NLRP1 APOBEC1 SNX8 ZNF704 CFAP298-TCP10L SRCIN1 TMEM108 TYSND1 CDC37L1 HM13 ZDHHC8 PRDM6 NOL4L TMEM270 TMED1 OPHN1 MAPK3 RCN3 ARHGAP40 MYO15B CAMSAP3 RBM15B APOL6 FKTN TRAK1 PDGFRA SULT4A1 TP73 RAB37 ADGRD1 TTC7A L3MBTL4 CDH3 KIAA0513 ZNF696 KCNJ12 GALR1 SREBF2 TEP1 IRAK1BP1 ITSN1 TMPRSS13 ADPRHL1 SIGLEC15 YTHDF3 TMEM184B YTHDC1 TECPR1 BBS4 SYNDIG1L IRAG1 SLC2A3 COL18A1 SBNO2 SKIC2 SPEG RFT1 FOXK1 CTDSPL2 MAP3K11 LIF ZNF707 PTPN18 B9D1 MAFA ALDH4A1 ANKFY1 IPO4 UBE2D3 ANKH CNTROB TSPAN14 KCNC1 ARFGAP2 MXD4 AFF3 SLC25A25 HOXB3 OR2T10 RNF4 MEF2C STAT6 NEU4 MAPKAPK5 NAA60 ADGRB1 PLEKHG3 KBTBD11 COX6B2 LYRM9 RPS6KL1 FCRL5 HMX1 RYBP SOX30 SIK3 AARS2 CD300LF SMIM7
Column: media-9.xlsx-GENE_all-Ov_miRNA_EV_10
Caption: the total 64 miRNAs identified, 50 had targets commonly predicted by all three software (**Supplementary Table 7**)

Genes (692): OPALIN NEU1 DIS3L PSTPIP2 RHOBTB2 CLSTN2 FMNL3 ARHGAP5 OPHN1 HNRNPR ST6GAL1 RNF168 SLC35A4 PHACTR3 NLRC5 RTN2 UBN1 ST6GALNAC6 C2CD4C VPS37C NHSL2 GPC4 LRRC69 TIMM17B SYT16 GJC1 MCL1 PTPN1 CSNK2A2 ZC3H7B DHX33 SYT15B ATG9B DYRK2 FLRT2 NSD1 MAPRE2 TTC7B MAPKBP1 IGF2BP3 PAFAH1B1 PANK2 PODXL TNFAIP3 ELOVL6 FBXO45 SPATA31D4 GLS KCNH4 SWSAP1 GGA2 FRMD1 ABHD6 KCNS3 NKPD1 SARM1 ALPK3 SECISBP2 TAF9B HSPB2 CPSF6 UBE2G1 SIT1 KLHL31 P2RY8 SFXN2 POLG GRB10 TAF4B ZFYVE1 CDC37L1 SLC45A3 RAD51D ITGA9 TRMT5 FOXS1 RUSC2 SSTR3 USP6 USP12 SOX11 HNRNPUL2 FAM20B MRPL30 FXR2 SMG5 ASB6 CEMIP2 LRRC10B NDRG3 CMC2 ZNF827 SRGAP1 OLFML2A BBS4 MEGF9 APOL6 KLHL6 XKRX SNX27 CBX5 UGP2 NAF1 NUDT16 KIAA1614 ANKK1 CDK16 RTP1 DCAF4L1 ANAPC16 FHIP2B TLK1 ARIH2 OTUB2 REDIC1 MKNK2 RNF38 CYB561D1 SYNGAP1 SLC26A6 CNKSR3 RAVER2 ETV6 C4orf54 SLFN5 SEMA4F PHOX2B TDRD9 ZBTB34 USP2 STOX2 SH3BP4 LMNB1 KLF13 MBOAT2 CFAP92 SMURF1 CGN SPICE1 MINK1 LHX6 BTN2A2 LIG4 RYBP CCR5 SESTD1 LRP4 LRRC25 ADPRH LSM4 SELENON GABRP DYNLT3 ZSWIM5 GPR107 SULT4A1 PLLP EPHB2 ZDHHC15 VWC2 YTHDF3 PPP4R3A MXD4 HNRNPU ST8SIA4 ZBTB8B SEMA4D SUV39H1 E2F3 ANTXR2 CCDC169 PRKAR2A ZNF343 RASAL1 NRXN1 SSX2B ATXN1L BORCS6 DOCK3 NRBF2 SMG1 MBD1 BIN2 MTF1 EIF5A2 CRCP CHD2 NCAN PRDM1 GRIN2A LRRC8A C6orf47 EPO RREB1 MMP28 IFNG KCNH7 CREB1 POU2F1 SCARB1 CD48 NHSL3 SLC68A1 POU2F2 PPAT FAM222B CCNF FREM1 MED14 PMM2 CAB39L ALG1 SIRAL2 DRAM2 CFAP20DC PARP8 PRTG NHERF4 ZNF134 RPS6KA1 TRIM14 GOPC SORT1 E2F7 LIFR SLC39A9 ASB11 LRRC15 ANK2 RFC5 MAP3K10 GNAI3 MTMR3 GREB1L SCLY EPHA8 KLC2 MFHAS1 CHST12 CACNA1E L3MBTL3 TMEM108 LFNG CCNJ CNTROB THEMIS2 DPH2 CENPP DDX42 SLC7A1 ARID3A SLC24A2 XYLT1 TMEM63A RAPGEF5 IGF2R PDE7A PPP3R2 UBR7 GRWD1 CEP85 PCSK7 VAX1 TAF12 PRAMEF18 SNX22 STC2 VWA3A MFN1 EDEM1 B3GALT5 ADCY1 SLC46A3 NATD1 TMTC2 CBLB HTATIP2 NHLH2 LRRC8B CSRNP1 ENPEP CTNND2 LYVE1 ELP6 ARSI FUT4 ZNRF3 IST1 NBPF20 RAB3D AMIGO2 MDM2 NLRP1 TRAPPC6B TMEM255B SLC4A10 RIT1 PARP11 ZNF473 DNAL1 ZNF236 SUZ12 GYG2 SCARB2 VPS4B STC1 GGT6 LBH C19orf38 ATXN1 RHOQ ZC3H14 GTPBP2 PURA NT5DC1 BRCA1 HCN3 SHISAL1 CCDC71L HIC2 CRTAM FBXW4 NXF1 USP15 METTL21A HRNR XPO1 ACTR10 KSR2 TMEM161B KIF18B LMOD1 DIS3L2 TET2 EVA1A SLC38A9 SLC25A15 PPP1R12B ESRRA SIRT5 STARD13 DDX54 CRB2 NUP43 SPEG OAZ2 GUCD1 CTDSP1 GK5 HEMK1 TOR2A HIF1AN WIZ TLL1 LPIN3 CHAMP1 GALNT7 LIPA DDB2 ZNF839 MAP3K13 TTL TAP2 PREB SORD BAK1 THOC5 ZNF773 ARSD TNFAIP8 PCTP FLG KIF15 PRELID2 MYL9 EFCAB14 PCGF6 FBXO42 KCNH5 RORA ZNF460 CNOT6L BRMS1 SEC31B ACTMAP LRRC59 VEGFA SEMA4C CCNT1 DUSP3 CXCL13 ZSCAN29 SH3TC2 SLC17A7 RAD51C FAM107B TMPRSS13 TSNARE1 ADAM28 LRFN2 IRF4 ADH1B LVRN NECAB3 CYP24A1 TMEM86A KCTD21 GDF11 LIN28A WARS1 ZNF880 DUS1L NPL TLN1 KCNJ6 KPNA6 MAMDC2 FLT3 MEGF8 ANKRD50 VSTM4 CSPP1 KCNA7 HOXB3 GJC3 LCOR SETD6 SPRING1 SMCR8 M6PR JADE2 WIPF2 ENTPD1 AIFM1 RETREG2 ANO6 ABL2 BRWD1 MAP3K11 KCTD7 NBEAL2 RABEP2 ICOSLG NUP210 FAM185A FPGT-TNNI3K ZNF207 IBA57 NCOR2 CCDC80 PGGHG NCR3LG1 CDR2L CFL2 NUP37 DUSP28 B4GALT4 FAM53C ZNF429 TCTA SIRT7 CST9 TUB ZSWIM6 TTPA RAD54L2 TSPAN14 NCK2 TNRC6A ST8SIA5 LRTOMT CHTF8 GSTM2 NUPR1 NIPAL4 ATP10D AKAP6 ANKH PLEKHG3 GPATCH2L BAP1 KPNA4 RPL28 KMT2C PTH1R TMEM198 MAP3K9 BRPF1 LRIG3 STX18 ANKRD33B IL16 JARID2 ZDHHC18 NFIB PDPK1 ASXL2 KXD1 VTCN1 COL11A1 ABCC5 CDH6 INO80D IRF5 LEPROT VSIR GPR153 KCNIP3 SLC17A2 OSBPL9 LGALSL DIDO1 GOSR1 CMTM1 EPN1 RNF169 UBE2R2 RALGDS RBM20 KHNYN KIZ KCNK10 ZNF792 CNBD2 ROBO4 UBTD1 KRTAP5-8 CSNK2A1 DDX5 IL6R GCNT1 ATP5F1A RASGRF2 SACK1F KCNJ9 CNR2 MAVS SBNO1 ADAMTS14 ZNF543 KNSTRN TLCD5 SANBR SLC4A4 ADCY9 CHRM3 KCNB1 LIN28B KLHL29 GEMIN2 TP53INP1 DGKH S1PR3 LMLN DUSP7 CTU1 DIRAS1 ELOVL1 INTS7 BCAT1 TIGD6 PRKCZ RS1 NQO2 INTS6 PKP4 BLZF1 ITGA1 MEF2C MYO19 WDR5 KMT2D GPR65 PPP2R1B TEX19 KDM7A LNPEP MSRB3 CCDC85C IKZF4 GTF3C3 IER2 B9D1 CCNC ZNF704 ADAM11 TMEM101 ZNF652 SFT2D3 NAIF1 PSME4 PRSS35 MAP2K7 HLA-DQA2 CHD8 SMAGP CTTNBP2 PTPN18 NECTIN2 DAAM1 RFX8 MED1 ORC5 KLC1 TDG CORO2A TRIL FBXO48 FGF13 FPR3 MYT1 CYTH1 DPP9 DNAJA4 TRPS1 TMEM168 AGO2 GON4L SIM1 FLI1 LAMTOR3 CREB3L2 SAMD14 TBX2 PHC2 ADPRHL1 GLYR1 PLEKHA8 NBPF14 INHBB RC3H2 USP37 RFX3 DICER1 TRIAP1 CARM1 APLP2 ENTPD4 GRIN2B ZNF281 ASB15 PPARA PRKCI PAN2 RAPGEFL1 TNFSF4 SOX30 TMPRSS4 NT5E BMF CARD8 TRIM71 DLD TMEM120B AGGF1 ERMP1 CPNE2 GPRC5A NBPF15 FBXL5 LYPLA2 TRIM66 YES1 MYLK MSI1 ZC3H12B TBC1D16 CCL4L2 TPST2 BCL2L14 UBE2D3 TGOLN2 ABTB1 SAMD10 KCNA1 SYVN1 TBC1D1 FIGN HIVEP2 STAT3 ORC2 SERTAD3 ETS1 IER3IP1 PMFBP1 DENND6A RAB8B ARID3B BDH1 NKAPD1 SZRD1 KCNA2
Column: media-9.xlsx-GENE_all-Unnamed_29
Caption: the total 64 miRNAs identified, 50 had targets commonly predicted by all three software (**Supplementary Table 7**)

Genes (435): NIPAL4 ACER2 ENPEP NIPA1 ATP5MC2 TMEM132E SLC25A35 USP46 ENTPD4 RORA TMEM135 KIAA0319L PCGF6 EIF4EBP1 PPAT BMF MXD4 TMEM120B GPC6 TRAF6 GGA2 SPATA31D3 TBX4 NHSL3 ST8SIA4 UBE2R2 SLITRK6 ATXN1 OLFML2A OSBPL9 EIF2B5 CDK16 RBM20 PDK3 ENPP1 RAP1A C1orf74 GARIN2 XKRX EVA1A NRXN1 PRSS35 FUT4 BNIP2 AMIGO2 PLEKHA8 GANC ESRRA USP2 CRB2 PLA2G5 ZNF543 SEL1L SMG5 ZDHHC23 GPR107 NHERF4 UBE2G1 LRFN2 NUP210 RFXANK SLC26A6 PMM2 GJC1 VCPIP1 CACNB3 SEC14L2 MRAP NCAN SRF STAT3 UBR7 CDH5 EIF1AD CDC37L1 ELOVL6 RETREG2 SIRAL2 LYZL6 ULK3 TP53INP1 SEMA4B SIRT7 SH3BP5L RAB3D BCL2L14 PODXL UBN1 ZBTB37 DNAJC14 RPL28 MAMDC2 DLD TAF9B MCL1 SCN2B TRIM71 HINFP PIP4K2B NAIF1 DNAJB5 SLC46A3 IER2 SSTR3 LBH PI4K2B IL31 STARD13 MTMR3 CGN SAMD14 DRAM2 PHKA1 SH3TC2 ABHD3 GLS HIC2 PPIL2 GALNT14 LPAR4 ASIC1 ITGA8 OAZ2 TEF PPP1R37 DUSP6 MAP3K10 PHYHIP AIFM1 BAG4 SMURF1 NT5DC1 CBLL1 SLC39A9 PCDH15 PRKRA TLE3 NIN CAMSAP3 TRMT5 SLC35A4 TAFAZZIN ESYT1 TMTC2 ACHE RNF168 RAPGEF5 MFHAS1 NDUFA2 WDR5 NATD1 MAPK12 SCUBE3 ZFYVE1 ZNF691 SCLY GRB10 TMEM168 JADE2 CHTF8 SCARB1 ATXN3 KDM4C LIN28B TMEM63A KLF13 TBC1D16 RMND5A MSI1 KCNK10 DIS3L2 TBC1D1 TMEM161B ALPK3 MAP3K9 CEP85 FLVCR2 MAPRE2 IGSF11 PRDM1 CBFB FOXD2 NPL CACNA1B TET2 SCARB2 ZSWIM6 SOX11 EAF1 CCNJ SYVN1 ZC3H7B IST1 VTCN1 BCAN DTX4 SULT4A1 DAAM1 ANKRD50 SEMA4F DIP2A BMPR2 GPATCH8 LGI2 PIK3R5 PDE7A TRIL GTF3C3 BORCS6 ARSD IL16 ZKSCAN5 LIN28A BLZF1 ARID3B GCNT1 VDR QSOX2 LFNG EBF4 TTC7A DICER1 RETREG3 RAB6B ISCU ZNRF3 USP38 PAFAH1B1 KLC2 IL6R FRMD5 PPP2R5C C1orf210 FBXW4 TXNRD1 MTF1 NKAPD1 BRWD1 BTG2 EPO SLC67A2 SLC71A2 VPS36 MYT1 FAM78A SLC16A6 CRIPT KCNS3 SUN1 TNFSF4 PPP4R3A ANKRD33B DOCK3 MMP11 HADHB TMPRSS13 ZSWIM5 RABL6 MAP3K11 ZNF652 RASGRF2 HIF1AN SLC7A1 GEMIN2 IER3IP1 ZBTB7A TSNARE1 NBEAL2 ABHD6 ETS1 SCRT2 KCNA1 LRRC8B DIRAS1 SEMA4C SEMA4D AKAP13 INO80D PHF20 RUFY3 ANKRD42 UBR2 TRIAP1 MCTP2 ZNF827 SBNO1 PTK7 RBM7 PPP2CA NFIB RASSF3 POGLUT1 MSRB3 CDK19 TRIM9 ZSCAN29 RBAK SGPL1 CDR2L SLC6A17 PCTP CYP24A1 CLN6 SPTB ABTB1 FIBP IRF4 FBXO42 SLC4A4 UCK2 GOLGA5 DUS1L NECAB3 SYDE2 LCLAT1 SLC68A1 LACTB MYO18A BAP1 DRP2 ZDHHC9 KMT5C ZNF76 PADI2 ANO6 PCDH7 ELOVL4 PSAPL1 SZRD1 RREB1 ATL2 ANAPC16 RASGEF1A ST6GALNAC5 ESRRG RHOQ PCLO REST LRRC10B TNFAIP3 KCNIP3 NCOR2 RABEP2 SH3BP4 E2F2 TTPA ZBTB34 ORC2 NR6A1 SPATA31D4 TSEN54 ZFP62 CNNM1 TDG SLC38A9 CPSF6 ZSWIM4 CDC42BPG MAN1B1 MAP6 PHACTR3 HOXD9 FMO2 RASGRF1 ZNF385A DHX33 KHNYN DPP9 SANBR ADAM28 PLXNA1 PRRC1 VPS4B CSRNP1 TENT5A AGO2 HAPLN1 DPH2 MORC2 C19orf38 PRTG CARS2 FBXO45 RPS6KA1 SUV39H1 SLC37A2 ABCC5 NEU1 BSN E2F3 FREM1 MAP2K7 ABCC4 SLC25A15 MKNK2 SAMD10 LRP4 APC FNDC3B MEMO1 FAM234B UBTD1 KCTD21 DYNLT3 PPME1 KCTD15 MBOAT2 PLEKHM3 C6orf47 DDX54 HCN3 RFX3 KCNH7 SNX18 ATP10D CDC42SE1 KLRC2 DENND6A M6PR ZNF80 TOMM40 TOR2A MAP3K13 SS18 BAK1 FMNL3 INTS7 NCKAP5L ZNF704 VPS37B SARM1 SERTAD3 LIPA RYBP MARK1
Column: media-9.xlsx-GENE_all-Unnamed_30
Caption: the total 64 miRNAs identified, 50 had targets commonly predicted by all three software (**Supplementary Table 7**)

Genes (77): FMOD ARHGEF7 SMOC1 KCNT1 TSTD2 ZFAND3 FAM156B COL4A2 HUS1 ZFYVE26 NXPH4 CDC14B ERBB3 CSNK2A1 WNT7B FLT4 POLM TMEM217 TMEM25 IFT27 MYO1F ERN1 ABHD2 HEXD TBC1D10A EMC10 MLC1 RNF224 HADHA LARP1 AP2A1 MAPK10 MYO1A PNKP ASCC2 PKP1 TCEANC2 CYTH2 GABRQ AGTRAP ASB13 RPL18 RINT1 IRF1 ANKRD9 PDLIM3 B3GAT3 SMARCB1 OLIG1 HEMK1 GSTM1 PTPN21 GPR65 LOC400499 FAM156A ALS2CL GRIN1 OSBPL7 CLCN2 ARFGAP2 PSME1 CAVIN2 E2F1 TMEM217B NSUN5 CCDC183 FAAP100 INO80 CIITA F10 PKD1 EIF3J GSK3B MAST3 SLC75A1 MYO1G PNOC
Column: media-9.xlsx-GENE_all-Ov_miRNA_EV_11
Caption: the total 64 miRNAs identified, 50 had targets commonly predicted by all three software (**Supplementary Table 7**)

Genes (34): RER1 IFT27 VEGFA GLT1D1 TRPM8 E2F1 CNTN6 ANKRD9 KAT2B AP2A1 INO80 LOC400499 FKBP8 PPM1J PLXND1 CAVIN2 PNKP PTTG1IP SLC35B2 PTH1R GRIN1 ZNF74 CLN8 HADHA TMEM217 KLK13 BAG5 LIG1 PRCP PRIMA1 U2AF1L4 IL11RA APC2 AREL1
Column: media-9.xlsx-GENE_all-Unnamed_32
Caption: the total 64 miRNAs identified, 50 had targets commonly predicted by all three software (**Supplementary Table 7**)

Genes (10): UBE2V1 CLN8 PTPN5 PRCP PRIMA1 PEDS1-UBE2V1 VEGFA EIF6 AREL1 CHM
Column: media-9.xlsx-GENE_all-Unnamed_33
Caption: the total 64 miRNAs identified, 50 had targets commonly predicted by all three software (**Supplementary Table 7**)

Genes (521): SIM2 NOMO3 GPR55 MTX3 OR10A2 PLEKHA5 SELP PIH1D1 TMED3 TTL SLC24A4 CRIPT ARL3 FBXW11 PXYLP1 OR2T35 DMGDH SELE ASAP3 IGFLR1 CRTAP IFNL4 RAB30 CHAMP1 RASAL2 TMEM44 OR9K2 PKP4 CLNS1A ZNF585B PDE1C FEZ1 MARF1 SLC25A34 RBM23 TBCD CCDC152 RBBP4 JMJD7-PLA2G4B GALNT15 SLC7A11 MCU MYH9 UBFD1 KDM3B ATRX NPLOC4 GALNT16 TRAPPC9 LAT2 CFAP107 PCMTD2 SPRYD4 VCP PCBD2 GAS7 CBS KIF12 ARK2N XAF1 KIF1B DSCC1 PLA2G2F PTGS2 INO80D ADAM23 TEP1 CC2D1A CHST6 PRR33 MAIP1 PRSS50 CNTROB TRANK1 RCE1 RNPS1 QTMAN PXMP4 WDR11 NECAP1 SPATA9 KIFBP OR14A2 SLC7A14 PTPN7 ZNF493 FAT3 SCAMP5 ANKRD40 LGALS3BP STIM1 PPP1R3F C4orf17 ARL10 NLRP2 SMARCA2 ZNF285 PRKAR1A LGALS8 DLD ABL2 AP3B2 EFL1 LRRK1 CACNB1 SHB SCN8A NPEPPS CDYL SLC4A10 ZNF630 GDF7 PDPK1 JAKMIP3 GPC1 RAB3B PLEKHG7 KLF7 EGLN2 DRG2 RAB29 TNFAIP3 PLA2G4C ZNF366 JAG1 FAM204A SLC60A2 RAPGEF2 KIAA0319 TSPAN14 NRBP1 FAM20A CYS1 MED28 CNTN2 ZNF83 ENOSF1 DDX20 ABCC8 FURIN BTBD9 FHIP2B BCAS4 POR RYR2 LONRF2 GDAP1L1 EMC10 MKNK1 KALRN MGME1 MARVELD1 LIPG BTD RASD1 SERAC1 SLC5A11 FBXO30 ARCN1 MYSM1 POLH TAF1C PSME4 ENTREP2 ORMDL1 TMEM214 SNX13 DNAAF19 TEX22 GINS2 ZNF180 CEP57L1 NFASC SOWAHC CD69 CBX6 RASA4 KLHL26 TMEM200B CCDC32 CMC2 AVPR2 OR52I2 CUEDC1 AFF2 PROSER1 RPRD1A TRABD2A BIVM CLCN5 FOXL2NB LNPEP PFKFB2 RNF215 BICRA CDH23 SPSB3 MYO3B TNFRSF11A CHRNA10 ATP5F1A NLRP2B WDR5 DCUN1D1 FGFR4 KIF13B BRIP1 SBNO1 UCHL5 LRRC8B EFTUD2 LRIG2 ZNF277 KLRC3 JAK1 ZBED11 CBFA2T2 LIF PADI1 LARP1B TRPM8 OR52A1 CACHD1 UIMC1 RNF40 WDR35 IRF9 KCNJ1 ZNF853 MARS1 ZNF578 CCDC116 MAP3K11 PIP4K2B RBM12 MACF1 CXADR UBXN7 ULK3 FAM168B WDR37 PMPCA TCTN1 B3GNT4 MYO18A XPC AGXT GINS4 TRIM4 MCOLN2 RPL22 RNF11 PPM1D USPL1 TBX18 TTC39A KANSL3 BRCA1 BNIPL HS3ST5 KIF3A SLC67A2 LGSN GPATCH2 OR2T2 BZW1 SYT7 ASRGL1 ARNT2 USP31 RNMT TMEM258 SH3TC2 AHR RHBDL3 STK24 SORCS1 CDH13 PRR13 ABHD18 NLRC5 ITGB8 NRARP NCOR1 VCL TFB1M YIPF7 ESAM ASB1 TSPAN17 KCNA2 PLPPR1 HECTD1 HPSE FGF13 QRICH1 AMPD2 DNLZ IPPK TRMT11 PPP1R9A DRD2 CTSH TRIM25 DDHD1 NXPH1 M6PR RCVRN CAPNS1 ZBED4 KBTBD6 SPATA6 PFKFB4 CEP89 RNF216 SPPL2B TSC2 RAB1A MACO1 P2RY8 KY SPOP KPNA1 BTK ANKRD65 RMI1 HECTD2 QSOX1 SLC25A29 SET HSD17B4 ALS2CL KSR2 POM121 SNX4 NEDD9 SLC39A10 GJA3 KLHL29 NUDT13 YPEL1 MVB12B GLS2 NOPCHAP1 CYBA FDFT1 MTG1 CHURC1 MED23 ALDH1B1 CNTRL PFKFB3 IFFO2 CD99 CLNK DENR ARHGEF7 USP22 HAPSTR1 NDUFAF7 PSMA2 B4GALNT3 BORA ATP6V1F NAGA NCKAP1 TNRC6B EFCC1 VASH1 COPS7B HS6ST3 COA7 EHD1 CDC50A BACE2 SRSF11 H3C8 IMPG2 FIS1 HS3ST3B1 ERAP1 CHMP3 NARS2 SEPTIN7 RNF41 MAP4K2 SLC7A8 ZNF701 DLG5 HACD2 STK11IP SNX6 NSD1 SLC8A1 LRRC14B EXT1 UBAC1 CNOT8 THUMPD1 CAPNS2 RBMS1 EXT2 EIF4G1 CPLX4 STXBP5 PLPP6 HIBADH S1PR3 GLOD4 LPCAT3 NTAQ1 CITED4 EYA1 EVL CHML MIGA2 LATS1 C1orf202 TVP23A RAG1 ZDHHC24 INSR RIMBP2 DDX52 SLC22A25 MORN1 MARVELD3 UVSSA SCP2 AKAP11 STARD9 MMP24OS AADACL3 SNX29 PDE4D AGO1 PNPO PHLPP2 AP1M2 HADH FBXO32 EIF5A2 CAT VANGL1 MERTK PRPF40A AGO2 PEX2 GABRQ URB1 DAPK3 GDI1 HID1 IFRD2 TPT1 AGL CERS1 TMCO6 SUV39H1 SLC35H1 COX7B2 DCP2 SEMA5A SHC3 HYLS1 ZNF765 AK4 PCDHA10 GPR31 ZBTB8B ERICH3 HAUS8 RPS15A ABCF2 POMK FECH DAGLB TRUB2 ELP4 C10orf143 TMEM192 EIF4A2 RBM33 MFN2 TMTC2 CCDC57 APBB2 ZC3H14 WDR6 PROP1 THAP12 TXK PARP14 SH3TC1 ABLIM1 CUL9 LHFPL5 HSBP1 LVRN TRNT1 CELSR2 POLR1A EPOR SMG5 TSEN15 MTURN EFHC1 NDUFS6 SEMA5B ABHD11 SNX33 CRACR2B BRSK2 RAB28 LRRK2 ASL SIN3A AKAP13 MCHR1 DMRTB1 ZNF292
Column: media-9.xlsx-GENE_all-Ov_miRNA_EV_12
Caption: the total 64 miRNAs identified, 50 had targets commonly predicted by all three software (**Supplementary Table 7**)

Paper: PMC10245807 (part 4 of 20)
